Paper: PMC5331171
Source: Rummagene, which extracts columns of genes from supplementary tables. Genes are given as human symbols even where the study used another organism, and not in the table's order.

Column: BMRI2017-5741948.nxml--Description
Caption: score was set to 900, resulting in 20 candidate genes that are listed in **Table 2**  Twenty candidate genes obtained by SP approach0.035CD4CD2470.009HMGB1PF4<0.001CNOT8OGTUBE2ISLC22A4EGR3ANXA11
Genes (13): CLEC1B, UBE2I, BLCAP, CNOT8, H2AC6, SLTM, HMGB1, EGR3, SLC22A4, LEPROT, CD4, OGT, USPL1

Column: BMRI2017-5741948.nxml--Gene_symbol
Caption: score was set to 900, resulting in 20 candidate genes that are listed in **Table 2**  Twenty candidate genes obtained by SP approach0.035CD4CD2470.009HMGB1PF4<0.001CNOT8OGTUBE2ISLC22A4EGR3ANXA11
Genes (6): RHOT2, MARK2, PF4, CD247, FOLR1, ZNF207

Column: BMRI2017-5741948.nxml--GO_term_KEGG_pathway_ID
Caption: score was set to 900, resulting in 20 candidate genes that are listed in **Table 2**  Twenty candidate genes obtained by SP approach0.035CD4CD2470.009HMGB1PF4<0.001CNOT8OGTUBE2ISLC22A4EGR3ANXA11
Genes (15): CNOT4, TRAK1, BTG1, S100A6, PLCG1, LCK, F2, VEGFC, CNOT1, FASLG, ZAP70, HDAC1, RUNX1, TLR4, SERPINE1

Column: BMRI2017-5741948.nxml--Permutation_FDR
Caption: score was set to 900, resulting in 20 candidate genes that are listed in **Table 2**  Twenty candidate genes obtained by SP approach0.035CD4CD2470.009HMGB1PF4<0.001CNOT8OGTUBE2ISLC22A4EGR3ANXA11
Genes (10): SLC22A4, ANXA11, HMGB1, EGR3, UBE2I, OGT, CD4, PF4, CNOT8, CD247
